Paper: PMC9512793 (part 1 of 3)
Source: Rummagene, which extracts columns of genes from supplementary tables. Genes are given as human symbols even where the study used another organism, and not in the table's order.

Column: 41467_2022_33351_MOESM5_ESM.xlsx-MutationFrequencies_382-CN_382_cancer_gene_census; 41467_2022_33351_MOESM5_ESM.xlsx-MutationFrequencies_382-U_S__382_cancer_gene_census
Caption: Profile_2 of 23 major tumor sites based on the ICD_10 classification system (Supplementary Data **1_Sequencing data_23 mutation profiles**)  Supplementary Data 1
Genes (382): SOX10, FUS, EZH2, ACVR2A, CARD11, EWSR1, ERBB3, SMARCB1, STAG2, CBFB, LYN, COL1A1, KEAP1, BTG1, MSH2, CTNNA1, EPHA3, CDKN2B, CTNNB1, IDH2, MDM4, SF3B1, CDKN1B, FGF4, CDKN1A, IRS2, ATR, FGFR1, FUBP1, TET2, EPCAM, MED12, CXCR4, PMS2, SS18, SPEN, H3-3A, RET, IDH1, PTPN11, CRKL, GRM3, MYD88, FANCE, PDK1, XRCC2, PDCD1LG2, BRAF, SOCS1, ACVR1B, CAMTA1, JAK3, TIPARP, YES1, GABRA6, MST1R, LMO1, PRSS1, ASXL1, CDK4, DDR1, APC, SMAD3, CDK12, BRIP1, GATA1, JAK2, TET3, DAXX, CD274, PAK3, FGF19, FGFR2, ATRX, ATM, NFE2L2, SSX1, SMARCD1, AKT1, CCND1, MRE11, PRKCI, CDK8, ZNF217, CYLD, MUTYH, HNF1A, INPP4B, PPP2R1A, HSP90AA1, BCOR, SNCAIP, FOXP1, GNA13, GNA11, FANCD2, RAC1, RXRA, TSC1, CIC, AXIN2, GNAS, NUP93, PARP2, KRAS, FLT3, FANCA, ARID2, CEBPA, KMT2A, PRKAR1A, BARD1, LRP1B, NSD1, PDGFRA, IGF1R, KLHL6, FANCF, CUL3, RB1, FGF6, NBN, POLE, BRCA2, GATA2, INHBA, FGFR3, MDM2, NOTCH2, PRKN, EPHA7, TGFBR1, RANBP2, NOTCH4, SMAD2, RPTOR, EP300, FAT1, HRAS, U2AF1, AR, CDK6, CCND2, IGF2, PAX5, NFKBIA, AKT2, KMT2C, SPOP, XIAP, ERG, CHD4, MEN1, SDHA, JAK1, SDHC, ARID1B, SDHB, TET1, BRCA1, CCNE1, ITK, AMER1, CHEK1, ETV1, ARFRP1, KDM5C, SETD2, RAD50, MAP3K1, ABL2, FLT1, SDHD, TENT5C, RUNX1T1, CCN6, GATA4, MPL, CDKN2C, FH, TAF1, TMPRSS2, BCR, SOX2, AXL, FGF23, MTOR, NTRK2, JUN, BCL2L11, MYC, GNAQ, RECQL, KAT6A, TGFBR2, HSD3B1, BMPR1A, FGFR4, PRDM1, BCL2L1, TNFRSF14, STAT3, FANCL, LCK, TP53, RARA, NTRK1, CDC73, CDKN2A, REL, CREBBP, GID4, FGF10, GSK3B, PIK3R1, KDR, CREB3L2, PARP3, CRBN, BTK, ESR1, ATF1, GRIN2A, AURKA, RICTOR, PRSS8, RAD51D, FLI1, GLI1, NR4A3, TCF7L2, CSF1R, NCOA2, MAP2K2, ADGRA2, KEL, XPO1, PIK3CB, FAS, TOP1, FYN, PDGFRB, BCL2, EPHA5, TSHR, KMT2D, PIK3CA, AURKB, FGF3, BAP1, HGF, PRKDC, KDM5A, RAD51C, MAP2K4, SMARCA4, RAF1, GATA6, NTRK3, RHOA, ERBB2, GATA3, CHD2, PTCH1, MERTK, FLT4, STAT4, PIK3C2B, FGF12, NPM1, TNFAIP3, PARP1, FOXL2, TSC2, BLM, FRS2, PTEN, SUFU, DICER1, ARAF, CD79B, NF2, PDGFB, NRG1, ARID1A, MITF, PTK6, SRC, RBM10, RAD51B, NFIB, MET, TBX3, CD79A, SYK, RAD52, FANCG, RNF43, NKX2-1, NOTCH3, FLCN, SOX9, ZNF703, BRD4, EGFR, ZNF750, MAP3K13, ETV5, NRAS, MYB, MCL1, PREX2, FEV, AKT3, IKZF1, PDCD1, MLH1, SMAD4, CYP17A1, MYCN, CREB3L1, BCORL1, VEGFA, TYK2, EPHB1, ERRFI1, STK11, MYCL, NCOR1, CCND3, KDM6A, RAD51, MAP2K1, FAT4, QKI, MSH6, EMSY, SMO, FGF14, CBL, CTCF, FANCC, RUNX1, BCL2L2, AXIN1, FOXO1, DDR2, LZTR1, KIT, ETV6, ETV4, NOTCH1, RAD54L, ROS1, PIK3CD, TEK, PALB2, DOT1L, BCL6, PLCG2, CHEK2, FBXW7, PIK3CG, IRF2, CSF1, IRF4, NSD2, WT1, NF1, POLD1, CDH1, TFE3, VHL, ABL1, IKBKE, DNMT3A, PIK3R2, ALK, ERBB4, PBRM1, PRKACA, IL7R

Column: 41467_2022_33351_MOESM5_ESM.xlsx-23_mutation_profiles-C00-C14
Caption: Profile_2 of 23 major tumor sites based on the ICD_10 classification system (Supplementary Data **1_Sequencing data_23 mutation profiles**)  Supplementary Data 1
Genes (286): BCORL1, SDHA, GRIN2A, MAP2K1, MYC, MSH6, FGF12, KEAP1, TET3, FRS2, GATA2, CCN6, MED12, JAK2, PTEN, MITF, IKZF1, NTRK2, CBL, FUS, FGF3, TSC1, ESR1, KDR, ARFRP1, CSF1, NUP93, GRM3, COL1A1, BARD1, CAMTA1, FLT3, ATR, ABL1, SMAD4, PPP2R1A, PDGFRA, PIK3R2, GATA6, EPHA7, CUL3, U2AF1, CCND1, BRCA2, FLCN, CDK4, FLT1, EP300, SMARCD1, NOTCH4, NBN, ERG, NCOA2, PLCG2, MET, MAP3K1, PIK3CG, CEBPA, ERBB4, TFE3, NF1, TP53, ABL2, SNCAIP, RAD51B, NFE2L2, PDK1, BRIP1, MRE11, TSC2, GNA11, CRKL, VEGFA, ATM, DDR2, CREB3L2, EZH2, CYLD, MYB, ATRX, ERBB2, NFKBIA, PIK3C2B, AR, SMAD3, PARP1, SDHD, NR4A3, AXIN2, ASXL1, RANBP2, TYK2, ARID1B, LYN, EWSR1, INPP4B, TEK, DNMT3A, GLI1, ZNF703, PIK3CD, RNF43, AXIN1, FAT1, FANCD2, FBXW7, KDM5A, PRKN, CHD4, CCND3, ITK, FH, BCOR, FGFR2, IGF1R, KDM5C, ERRFI1, KIT, TET1, FGFR4, TGFBR2, PBRM1, KMT2C, SOX10, FANCE, IKBKE, ALK, HGF, ETV4, SYK, FGF23, TENT5C, HNF1A, NF2, ZNF217, POLD1, VHL, TIPARP, TERT, NFIB, CCNE1, RXRA, ZNF750, CDK8, FOXP1, NOTCH1, FAT4, FGF10, CYP17A1, JAK3, BMPR1A, MYCL, IDH2, PMS2, DOT1L, CDH1, RHOA, MTOR, ACVR1B, SMO, BRCA1, SPEN, PARP2, SMARCB1, RB1, ERBB3, STAG2, FLT4, CHD2, PIK3R1, PREX2, JAK1, CREB3L1, AURKB, FOXL2, EPCAM, AKT1, LMO1, PDGFRB, YES1, NRAS, MERTK, CDKN1A, RUNX1T1, AXL, HRAS, RBM10, CBFB, RICTOR, CTNNA1, RAD50, LCK, DICER1, GSK3B, MST1R, NCOR1, FUBP1, PIK3CA, EMSY, BCR, GNA13, KRAS, GNAS, MAP2K2, KDM6A, PTCH1, BCL6, IRF2, RAD54L, EPHA5, CREBBP, SOCS1, BTK, ARID2, RAC1, NSD1, PALB2, CD274, CDKN2A, MLH1, MEN1, BLM, TET2, EPHB1, HSP90AA1, KMT2D, CD79B, NOTCH3, ADGRA2, KLHL6, CARD11, POLE, IRS2, APC, NOTCH2, LZTR1, TCF7L2, ETV5, STAT3, MYD88, CDC73, ACVR2A, ARID1A, KMT2A, SUFU, PRKDC, MDM2, SF3B1, RECQL, BRD4, NTRK3, SOX9, SDHB, MUTYH, CTCF, MSH2, GATA1, IRF4, PRDM1, RAF1, WT1, SETD2, EGFR, BAP1, FGFR3, PIK3CB, STK11, FANCA, ROS1, SMARCA4, LRP1B, FGFR1, NSD2, CDK12, MPL, SRC, RPTOR, CIC, RET, TBX3, NRG1, KAT6A, ETV6, EPHA3, CHEK2, TNFAIP3

Column: 41467_2022_33351_MOESM5_ESM.xlsx-23_mutation_profiles-C15
Caption: Profile_2 of 23 major tumor sites based on the ICD_10 classification system (Supplementary Data **1_Sequencing data_23 mutation profiles**)  Supplementary Data 1
Genes (379): TET2, BRCA1, BRCA2, NRG1, BCL2, REL, GATA3, CREB3L1, PRSS8, SDHA, JAK1, BCL2L1, CYP17A1, MED12, CXCR4, FLT4, KMT2A, GLI1, TNFAIP3, CCND2, PRKDC, IDH2, FGFR2, EPHB1, SETD2, GSK3B, TBX3, SRC, RUNX1, TIPARP, POLD1, EZH2, ITK, ABL1, NCOA2, SMAD4, FUS, PDGFB, CDKN2A, PARP3, GID4, MEN1, TSHR, NF2, FANCF, ETV4, NSD1, NTRK2, IKBKE, PBRM1, NFKBIA, MYCL, DOT1L, STAT3, NKX2-1, CD79B, SPEN, BCL6, CREB3L2, MAP2K2, AKT2, TGFBR1, FAT1, CHEK1, CAMTA1, SDHC, CHD4, PTCH1, BCR, MET, ETV6, RET, FGF12, RICTOR, FGF23, EWSR1, ETV5, TOP1, GNAQ, ERBB4, ASXL1, RAD54L, FUBP1, BARD1, PRKN, CDKN1A, PRKCI, CDK12, RAD51D, PRSS1, APC, PARP1, CBL, SMARCD1, PRDM1, RAC1, FANCD2, FGF4, MST1R, RECQL, CDKN2C, KAT6A, EPHA3, ACVR2A, KRAS, TAF1, BRIP1, DICER1, ERBB3, BMPR1A, H3-3A, BCOR, ABL2, PDCD1, AURKB, PPP2R1A, MYCN, KIT, FLT3, RAD51, AMER1, INHBA, FOXP1, EMSY, RAD50, PIK3R1, MITF, KEL, IGF1R, IRF2, PRKACA, TET3, GRIN2A, JAK3, RBM10, SMARCB1, GRM3, MERTK, RUNX1T1, FGFR3, MAP2K4, TGFBR2, ESR1, PIK3R2, EGFR, CRBN, MYC, NF1, MSH2, BCL2L2, FGF3, DAXX, RB1, SUFU, MTOR, CCND3, PIK3CG, NUP93, RARA, GNAS, DDR2, FBXW7, TENT5C, TNFRSF14, MDM4, NFE2L2, GATA4, ARFRP1, RAF1, ZNF217, IDH1, CSF1, DNMT3A, CREBBP, FGFR1, HSP90AA1, GNA13, NOTCH4, FLI1, PDGFRA, BAP1, AXIN2, PLCG2, TYK2, GATA6, MUTYH, CHD2, BRD4, RXRA, PALB2, EPHA5, MRE11, TSC1, STAG2, TFE3, ZNF703, RANBP2, XRCC2, PRKAR1A, PAX5, NOTCH2, FANCL, CEBPA, YES1, TSC2, CD79A, ERRFI1, PTEN, WT1, NR4A3, CYLD, PREX2, IKZF1, PDGFRB, PDK1, IGF2, PIK3CB, NTRK1, BCL2L11, TP53, NOTCH1, CDKN1B, LRP1B, ERG, XIAP, ARID1B, MAP3K13, FGF10, ZNF750, MAP2K1, SNCAIP, SOX10, CIC, STAT4, KDM6A, AXL, MSH6, TET1, CDH1, CCNE1, MCL1, CTNNB1, PAK3, NPM1, FEV, ARAF, MYB, FYN, PTK6, MAP3K1, FH, FOXL2, TMPRSS2, SMARCA4, NBN, LZTR1, FGF6, PDCD1LG2, VHL, FANCA, DDR1, GABRA6, MLH1, AXIN1, NSD2, IRF4, LMO1, CBFB, ACVR1B, SMAD2, FANCE, JUN, CUL3, KDM5A, IL7R, STK11, FGFR4, CTNNA1, HGF, MDM2, CDC73, SDHD, CCN6, AKT3, SOX2, BTG1, TEK, CDK4, POLE, SOCS1, IRS2, RHOA, ROS1, PTPN11, KEAP1, ERBB2, PARP2, PIK3C2B, BTK, ALK, CHEK2, COL1A1, RAD51B, AURKA, FOXO1, CARD11, SPOP, RNF43, FAT4, MYD88, HNF1A, EP300, FRS2, SSX1, PMS2, CDK8, FANCC, NCOR1, MPL, KMT2C, FLT1, FANCG, PIK3CA, FAS, LCK, CD274, GATA2, FGF19, RPTOR, U2AF1, HRAS, ETV1, HSD3B1, CTCF, INPP4B, NRAS, CSF1R, RAD51C, TERT, ATM, GATA1, SS18, LYN, FLCN, KDR, CDK6, ATRX, ADGRA2, JAK2, SOX9, KDM5C, SF3B1, KMT2D, SYK, XPO1, GNA11, TCF7L2, FGF14, QKI, NTRK3, BCORL1, CCND1, BLM, SDHB, EPHA7, RAD52, EPCAM, BRAF, ARID2, ARID1A, PIK3CD, CRKL, AR, AKT1, SMAD3, ATR, SMO, NOTCH3, KLHL6

Column: 41467_2022_33351_MOESM5_ESM.xlsx-23_mutation_profiles-C16
Caption: Profile_2 of 23 major tumor sites based on the ICD_10 classification system (Supplementary Data **1_Sequencing data_23 mutation profiles**)  Supplementary Data 1
Genes (379): KDR, CUL3, ERRFI1, BCR, TFE3, MAP3K1, TP53, WT1, BCL6, NF1, FANCF, AXIN1, NBN, AKT1, CDK8, PRKN, KDM5A, VHL, FGF4, RNF43, SNCAIP, PMS2, PLCG2, CCND3, PIK3C2B, GATA3, AMER1, MUTYH, SS18, IKZF1, SF3B1, ACVR2A, PTK6, NFIB, FEV, PDCD1, RXRA, RBM10, YES1, MDM2, CXCR4, POLD1, FGF14, TERT, SPEN, ARAF, SETD2, PARP3, IL7R, CARD11, KDM6A, PRSS1, MSH2, IRF4, TGFBR2, NR4A3, KEL, RUNX1T1, FANCL, FANCG, FANCC, KMT2D, FLT4, KIT, APC, FANCE, XPO1, FGF3, AXL, BRCA1, ETV1, EZH2, PDGFB, CCN6, MEN1, TENT5C, GNAQ, MYC, TNFAIP3, CIC, BTK, DAXX, TEK, JAK3, CAMTA1, BCL2L11, TYK2, XRCC2, SMARCD1, BCORL1, MLH1, SDHC, MAP2K2, H3-3A, ETV5, INPP4B, ROS1, ADGRA2, AXIN2, TAF1, GNAS, CRBN, ACVR1B, NSD2, DDR2, RAD50, SPOP, CDK4, NUP93, ITK, COL1A1, RANBP2, NTRK1, GRIN2A, BRD4, PIK3R1, EPHA7, IGF2, MERTK, CTNNA1, CDKN2A, FUS, TET2, LRP1B, NSD1, SMAD3, RAD51C, FOXO1, MAP2K1, TIPARP, KDM5C, GATA1, CCND2, GRM3, PARP1, HSD3B1, FH, IKBKE, FRS2, MTOR, PRSS8, NPM1, BLM, PDGFRB, SMAD2, JUN, SOCS1, ETV6, MRE11, PRKDC, SMARCB1, TGFBR1, SMAD4, SDHB, STAT4, FUBP1, NKX2-1, SDHA, STAT3, FGFR2, FLT1, NCOR1, FGF6, FGF23, BARD1, RAF1, GID4, CREB3L1, EP300, NTRK2, RHOA, EMSY, CCND1, PIK3CB, JAK2, SOX2, ALK, FLI1, AR, SMARCA4, PALB2, HRAS, DOT1L, PDCD1LG2, ZNF750, JAK1, FGF10, ETV4, RET, MDM4, RECQL, ABL2, GABRA6, TOP1, DNMT3A, SOX10, AURKB, AKT3, CYP17A1, FAT4, TCF7L2, CSF1R, FLT3, MST1R, MYCL, ASXL1, PRKAR1A, EPHA5, PARP2, NOTCH2, EPCAM, CREB3L2, CDK12, PDK1, RB1, PTPN11, FANCA, MYB, ATM, GNA13, TSHR, TSC2, FGFR4, ZNF217, PIK3CA, IDH2, KEAP1, PAX5, FAT1, ARID2, TET1, NOTCH3, PIK3R2, MET, MYD88, FGF12, CHD2, PIK3CD, RAD54L, RICTOR, CD79B, PRDM1, KMT2A, GNA11, RAD51, CEBPA, EWSR1, ERBB4, KMT2C, MPL, NCOA2, NTRK3, FGF19, FAS, PRKACA, CDK6, RUNX1, DDR1, ARID1B, KAT6A, VEGFA, PPP2R1A, PTEN, REL, GATA4, XIAP, PIK3CG, CDKN2B, CBL, BCL2, CD274, NF2, SRC, TET3, CDC73, BRIP1, RPTOR, HSP90AA1, ABL1, PRKCI, LZTR1, IRF2, GSK3B, HGF, FLCN, FGFR3, IRS2, CCNE1, CHD4, ERBB3, ERBB2, ESR1, POLE, SMO, BRCA2, CTNNB1, ERG, FOXL2, RAD51D, MAP2K4, STAG2, CDH1, ARFRP1, TMPRSS2, BAP1, RARA, BRAF, RAD52, EPHB1, LCK, CDKN1B, DICER1, NOTCH1, CSF1, CYLD, INHBA, IGF1R, PAK3, BTG1, GATA2, RAC1, PTCH1, NRG1, ATRX, ARID1A, KRAS, QKI, NFE2L2, CTCF, CDKN1A, MED12, IDH1, PDGFRA, BCOR, FBXW7, CHEK2, MSH6, SUFU, AKT2, CHEK1, FANCD2, HNF1A, PREX2, FOXP1, SSX1, MYCN, NFKBIA, CREBBP, SYK, PBRM1, MAP3K13, LYN, MCL1, AURKA, MITF, TNFRSF14, TSC1, GATA6, TBX3, LMO1, SDHD, NOTCH4, ATR, GLI1, STK11, BCL2L1, ZNF703, U2AF1, NRAS, FGFR1, FYN, EPHA3, SOX9, RAD51B, KLHL6, EGFR, CBFB, BMPR1A, CD79A

Column: 41467_2022_33351_MOESM5_ESM.xlsx-23_mutation_profiles-C17
Caption: Profile_2 of 23 major tumor sites based on the ICD_10 classification system (Supplementary Data **1_Sequencing data_23 mutation profiles**)  Supplementary Data 1
Genes (208): RANBP2, SNCAIP, TAF1, ABL2, CXCR4, CYLD, SMAD3, FANCA, RXRA, MAP2K4, FGFR1, GATA6, ARID2, AKT2, BLM, MST1R, SPOP, EMSY, SMAD4, DOT1L, ZNF217, SMARCB1, GATA3, ATRX, PIK3CG, KMT2A, MSH2, SMARCA4, RUNX1, TEK, AMER1, PLCG2, ATM, BCORL1, FLT1, GRIN2A, NSD2, ETV5, ASXL1, CBL, SOX10, ESR1, BRCA2, PIK3C2B, QKI, RB1, KMT2C, DDR2, CHD4, PAK3, ROS1, AURKA, GATA4, TNFAIP3, NF1, EPHB1, ARAF, ARID1B, PRKAR1A, NRAS, RUNX1T1, AXIN1, GLI1, MAP3K1, FOXO1, RNF43, DDR1, PARP2, NFE2L2, GNAS, PRKACA, TSHR, JAK1, FAT1, STAT4, ACVR2A, LZTR1, HNF1A, CDK12, TET3, HGF, PTEN, AXIN2, ERBB4, CDH1, BRIP1, SOX2, DICER1, PBRM1, RHOA, ERBB3, MPL, MEN1, SOX9, PMS2, BCR, BCL6, CDC73, CDKN2A, FANCF, FLT4, TOP1, GATA1, CREB3L2, FANCD2, BCOR, APC, DNMT3A, MET, MRE11, IRF2, EPHA3, EGFR, ALK, REL, MDM2, TYK2, SMO, IL7R, KMT2D, CARD11, MAP2K2, MAP2K1, NCOR1, XRCC2, INHBA, AR, NOTCH1, PDGFRB, PREX2, PAX5, PIK3R1, ARID1A, RET, FAT4, BAP1, PTCH1, FH, CHD2, CTCF, TP53, RAD50, SUFU, PDCD1, NOTCH2, POLE, BRD4, SMAD2, MTOR, EPHA5, FANCG, JAK2, FYN, MLH1, TSC2, KLHL6, TGFBR1, BARD1, MITF, NOTCH4, PIK3CA, FGFR2, NOTCH3, CIC, ATR, ETV1, TGFBR2, ERRFI1, DAXX, KDR, ETV6, BRCA1, RBM10, FGF10, BRAF, KDM6A, NRG1, PRKDC, NF2, GRM3, CCND2, MED12, KDM5A, TIPARP, FGFR4, AKT3, CAMTA1, KRAS, ADGRA2, TET2, IGF1R, KAT6A, ERBB2, TERT, MSH6, ACVR1B, EZH2, BTK, CTNNB1, CREBBP, FLT3, IGF2, SETD2, MYB, LRP1B, EPHA7, FEV, PPP2R1A

Column: 41467_2022_33351_MOESM5_ESM.xlsx-23_mutation_profiles-C18-C21; 41467_2022_33351_MOESM5_ESM.xlsx-23_mutation_profiles-C22
Caption: Profile_2 of 23 major tumor sites based on the ICD_10 classification system (Supplementary Data **1_Sequencing data_23 mutation profiles**)  Supplementary Data 1
Genes (383): FANCC, BARD1, TMPRSS2, HRAS, EPHA7, KMT2D, TP53, STAG2, NFKBIA, DICER1, CD79A, TCF7L2, LZTR1, NCOA2, MAP2K2, BRCA1, AURKA, PRKDC, NF1, AKT1, SOCS1, POLE, CBL, AXL, NFE2L2, GRIN2A, CRBN, RAD54L, MAP2K4, MRE11, CUL3, SMO, RXRA, ACVR2A, BCL2L11, DNMT3A, GABRA6, PDGFB, MCL1, FGF4, KDM5C, ETV6, AMER1, CCND1, NF2, ABL2, PIK3CD, PRSS8, BRD4, RECQL, HSP90AA1, PIK3CA, EPHA5, SSX1, GNAQ, NOTCH2, CHEK1, TEK, SOX10, CDK12, MLH1, ETV4, TFE3, RPTOR, FGFR1, ARAF, REL, ARID2, NCOR1, KAT6A, ESR1, BRIP1, BRAF, CARD11, BAP1, SMARCB1, IKBKE, SETD2, FANCF, ZNF703, TET1, NSD1, SMARCD1, PTEN, STK11, ABL1, ERBB3, FOXO1, ZNF750, CYP17A1, PPP2R1A, KEL, EGFR, MERTK, EPHB1, KIT, IRF4, SPEN, AXIN2, CCND2, FGF12, GNA13, EMSY, GID4, INHBA, CD79B, BRCA2, CDH1, BCORL1, ADGRA2, ARID1B, ETV5, RICTOR, CDKN2A, FLT3, EWSR1, BLM, GNA11, HSD3B1, SMAD3, AR, FOXP1, FAT4, IDH2, CAMTA1, ETV1, CIC, BCL2, RET, RAD52, RB1, FLCN, PALB2, FH, MTOR, H3-3A, NSD2, FLT4, MYC, SDHB, KMT2C, NTRK1, BTG1, PDGFRB, TNFAIP3, WT1, FGFR3, GRM3, CEBPA, PREX2, VHL, XIAP, EPHA3, CDK8, MYCL, BCOR, PIK3R2, SMAD2, APC, MET, IRF2, SPOP, RAD51, IKZF1, GLI1, MYCN, FUBP1, PRKCI, SDHC, RUNX1, SNCAIP, CDKN1B, FYN, CBFB, BCL6, FGF10, BCL2L1, XPO1, PRKAR1A, EP300, PBRM1, ATM, ATF1, TET2, CCN6, PTCH1, FANCD2, PTPN11, KDM6A, NR4A3, RAC1, MYB, TNFRSF14, MDM2, FAT1, PAK3, FUS, NBN, RUNX1T1, GNAS, PARP1, TSC2, POLD1, NRAS, ERBB2, GSK3B, QKI, ARID1A, MAP2K1, CRKL, COL1A1, LCK, NOTCH4, TYK2, CYLD, CSF1, PMS2, CDK6, PIK3CG, RHOA, PTK6, SS18, RAD50, CHD2, PIK3C2B, CD274, DDR1, CXCR4, ITK, JAK3, ASXL1, FGF14, RBM10, ERRFI1, CREBBP, IDH1, RAD51D, SOX9, NTRK2, TENT5C, U2AF1, TGFBR1, CCND3, FLT1, SYK, IGF1R, GATA4, TIPARP, JAK2, YES1, IRS2, SDHD, CCNE1, INPP4B, NOTCH3, XRCC2, ALK, EPCAM, FANCA, ERBB4, TGFBR2, IL7R, PARP3, KRAS, NKX2-1, FGF3, PARP2, SDHA, MST1R, SMAD4, MSH6, CTNNB1, STAT3, MPL, TERT, KDR, KEAP1, HGF, FGF23, PDCD1, CSF1R, CTNNA1, MDM4, MEN1, JAK1, CDKN2B, ROS1, MITF, DDR2, FANCG, PRSS1, ZNF217, ATR, KMT2A, PRKN, FGFR2, FGFR4, RAF1, FAS, MUTYH, RARA, CDKN2C, CHEK2, PDGFRA, NTRK3, LYN, SOX2, KDM5A, JUN, SF3B1, SRC, MYD88, MSH2, RAD51B, PRDM1, ATRX, CHD4, CDK4, CDKN1A, PRKACA, PAX5, TSC1, PIK3R1, FGF19, FGF6, DAXX, AKT2, HNF1A, ARFRP1, STAT4, NPM1, PDCD1LG2, GATA6, TSHR, MAP3K13, BCL2L2, ACVR1B, EZH2, FBXW7, LMO1, RNF43, CDC73, BCR, NFIB, FANCL, TOP1, NRG1, FRS2, TET3, CTCF, CREB3L1, PLCG2, BMPR1A, AURKB, FEV, TAF1, KLHL6, ERG, FOXL2, NUP93, NOTCH1, CREB3L2, GATA1, IGF2, SMARCA4, RANBP2, FLI1, PIK3CB, GATA2, PDK1, GATA3, VEGFA, MAP3K1, RAD51C, BTK, TBX3, DOT1L, AKT3, MED12, SUFU, AXIN1, LRP1B, FANCE

Column: 41467_2022_33351_MOESM5_ESM.xlsx-23_mutation_profiles-C23-C24
Caption: Profile_2 of 23 major tumor sites based on the ICD_10 classification system (Supplementary Data **1_Sequencing data_23 mutation profiles**)  Supplementary Data 1
Genes (379): XRCC2, PARP3, FANCL, PRKN, NF1, BCL6, GNA11, MDM4, TIPARP, AKT2, TET3, TET2, TERT, DDR2, TYK2, BRCA2, PPP2R1A, SPOP, PIK3R1, BAP1, MAP2K4, CDK4, AXL, FBXW7, EPHA5, TSC2, DNMT3A, TGFBR1, FGFR1, RAD51D, CDKN2C, BLM, MDM2, AKT1, BRD4, NSD1, NKX2-1, CHEK1, RBM10, ATM, PRSS1, IDH2, RAD50, NSD2, GSK3B, GATA1, CD79B, IKBKE, PDCD1, SUFU, FANCF, CCND2, AURKB, FGF10, MYD88, FUS, KEL, CBFB, EZH2, CSF1R, SMARCD1, NR4A3, PRKAR1A, VEGFA, APC, BARD1, FANCD2, MRE11, KLHL6, KRAS, KDM5A, CHD2, PDGFRA, KEAP1, FGF14, HSP90AA1, NOTCH1, BCR, ATR, ACVR1B, CDK6, PDGFRB, COL1A1, RAD51B, LZTR1, PALB2, KDM6A, ETV1, FOXO1, SNCAIP, ERG, BCL2L11, TP53, FOXL2, BRIP1, CDH1, STAT4, RAF1, SPEN, PAK3, FGFR3, CUL3, MSH6, IKZF1, MET, CREB3L1, XPO1, MLH1, LMO1, GLI1, QKI, CREB3L2, H3-3A, PIK3CB, BRCA1, CD79A, BTG1, MYCN, SS18, CHD4, ROS1, SMARCA4, PDGFB, GNA13, BMPR1A, SMAD4, GATA2, SOCS1, LYN, PBRM1, CEBPA, AXIN2, BRAF, TNFRSF14, RARA, CARD11, JAK2, PTK6, KAT6A, MAP3K13, NRAS, KDM5C, HGF, MUTYH, STK11, RECQL, KIT, EGFR, RET, CDC73, RUNX1T1, NOTCH4, TSHR, GNAQ, FANCA, PREX2, PRSS8, PARP1, ATRX, RAD51, CSF1, CDK12, KMT2C, DOT1L, GNAS, MYB, GATA3, SOX10, FYN, PIK3CD, FAT1, NUP93, SF3B1, HRAS, EPHA3, FOXP1, TSC1, PDCD1LG2, ABL2, AMER1, MYCL, NRG1, CIC, FLCN, PRDM1, FLT1, BCL2L2, CDKN2A, FANCC, PIK3CG, XIAP, AKT3, AR, ARID1B, NCOA2, NCOR1, REL, FGF23, NTRK1, ALK, MEN1, CCND1, DDR1, FGF12, PIK3CA, ZNF750, ERRFI1, TGFBR2, EWSR1, CDKN2B, RB1, SMARCB1, ETV5, PDK1, BCOR, IRF2, CBL, ARID2, SDHA, FGFR4, GRM3, FUBP1, NFKBIA, GID4, JAK3, NBN, PTEN, HSD3B1, SMAD2, CHEK2, BCL2, FGF3, INPP4B, CRBN, CAMTA1, FGFR2, CTNNB1, DAXX, CDKN1A, FEV, RANBP2, CTNNA1, RAC1, CCNE1, MAP2K2, ARID1A, MERTK, PLCG2, ABL1, STAG2, FGF6, PRKDC, RXRA, CCN6, NTRK3, GATA4, IRS2, FLT4, MCL1, ARAF, EPCAM, PTPN11, ETV6, NF2, MPL, FANCE, ITK, PIK3R2, ERBB4, ACVR2A, SRC, RAD51C, POLD1, RPTOR, TNFAIP3, MSH2, IDH1, FRS2, ATF1, SETD2, IRF4, YES1, IGF1R, AXIN1, EP300, CTCF, FLT3, SOX2, FGF19, RUNX1, BCL2L1, PTCH1, INHBA, CYLD, FAS, CXCR4, EMSY, FANCG, FGF4, FAT4, RHOA, KDR, HNF1A, MAP3K1, BTK, TMPRSS2, TFE3, MYC, NOTCH3, RICTOR, ERBB2, BCORL1, JAK1, IL7R, FLI1, NFE2L2, SOX9, PRKCI, NPM1, SDHB, GATA6, ESR1, TAF1, TEK, EPHA7, POLE, FH, CRKL, ETV4, NTRK2, ZNF217, MED12, ZNF703, GABRA6, NOTCH2, TENT5C, LRP1B, RNF43, TET1, GRIN2A, SYK, CYP17A1, PAX5, TCF7L2, JUN, CCND3, U2AF1, CREBBP, DICER1, PMS2, PIK3C2B, LCK, CDKN1B, RAD52, AURKA, KMT2A, SMO, TOP1, KMT2D, SSX1, MITF, ADGRA2, NFIB, IGF2, MTOR, RAD54L, TBX3, MST1R, PARP2, SMAD3, MAP2K1, STAT3, CDK8, ASXL1, EPHB1, PRKACA, ERBB3, WT1, VHL

Column: 41467_2022_33351_MOESM5_ESM.xlsx-23_mutation_profiles-C25
Caption: Profile_2 of 23 major tumor sites based on the ICD_10 classification system (Supplementary Data **1_Sequencing data_23 mutation profiles**)  Supplementary Data 1
Genes (321): FOXO1, CUL3, IDH2, TSC2, BAP1, FGFR4, JAK2, GABRA6, RARA, PRSS8, PRDM1, ROS1, IRF4, ACVR2A, PRKAR1A, TSHR, CCND3, NCOA2, EMSY, GATA6, NOTCH2, SMO, FANCL, FAT1, ASXL1, NFE2L2, FLT4, DICER1, LCK, PIK3R2, POLD1, RPTOR, MSH2, U2AF1, BCL2, RICTOR, PARP1, FAT4, IDH1, BTK, PIK3C2B, ITK, MAP3K13, MYC, CHEK1, CIC, RAD51C, INPP4B, ERBB4, NTRK3, NUP93, IGF1R, KEL, PDK1, ADGRA2, ERG, KAT6A, AURKB, WT1, FANCA, IGF2, FGF14, BRD4, BRAF, CXCR4, APC, BCOR, GNAQ, NPM1, PAK3, DDR2, QKI, PIK3CD, EGFR, FH, NFIB, TEK, PTK6, TOP1, CHD2, ZNF750, MITF, FANCG, BLM, DDR1, IKZF1, RAD50, ARAF, RAD54L, FOXL2, XRCC2, KMT2A, SETD2, HGF, GRM3, ATF1, RUNX1T1, KDR, SMARCA4, ARID1B, GNA11, NR4A3, TERT, TNFAIP3, VHL, NOTCH1, AXIN2, CREB3L2, ARFRP1, SF3B1, PIK3CA, FANCC, EPHA7, EPCAM, SMARCB1, PIK3R1, BTG1, FLT1, TFE3, KDM5A, ARID1A, AMER1, MSH6, AKT3, FGF3, BCORL1, RAD51D, SDHB, PARP2, TET2, TET1, SOX9, JUN, YES1, PRKCI, FGF4, KMT2C, PIK3CG, ARID2, RHOA, HNF1A, SMAD4, NOTCH3, GRIN2A, CBL, STK11, GLI1, NRAS, SUFU, VEGFA, CDKN1A, RUNX1, EPHA3, CBFB, SDHA, STAT4, BCL6, MYCN, PTPN11, TENT5C, FLI1, ETV5, PDGFRB, ERBB2, ZNF703, EP300, PTCH1, ZNF217, CDKN2C, CDKN1B, SNCAIP, JAK3, HSP90AA1, BRIP1, ATRX, CCND2, TMPRSS2, EPHB1, PDGFB, DOT1L, FGFR2, TET3, CDKN2A, NRG1, MYB, MAP3K1, MAP2K2, ACVR1B, HSD3B1, FLT3, CHD4, NSD1, EPHA5, RAD52, AR, FGFR3, NTRK1, CCNE1, ABL1, SRC, ATR, PREX2, GNAS, TP53, BRCA1, RBM10, CREBBP, STAG2, CEBPA, PAX5, LRP1B, GNA13, MPL, DAXX, BRCA2, PBRM1, PTEN, CAMTA1, TCF7L2, MLH1, NTRK2, LZTR1, PRKDC, MRE11, AURKA, NF2, RAC1, FBXW7, H3-3A, CDH1, KRAS, PALB2, KDM6A, SOCS1, JAK1, CDK8, ETV1, RAF1, MEN1, TSC1, SS18, BCR, MED12, KMT2D, FUBP1, RAD51B, FGF6, SSX1, TBX3, CTNNB1, TYK2, NF1, KIT, SPEN, SMAD3, GATA1, FLCN, TAF1, DNMT3A, ETV6, IKBKE, FGFR1, CTNNA1, KDM5C, GATA3, BARD1, RNF43, GATA2, PRSS1, ALK, CARD11, FANCF, KLHL6, PLCG2, NSD2, CYP17A1, NOTCH4, TGFBR2, NCOR1, CYLD, RET, IRS2, IL7R, ABL2, ESR1, RB1, CSF1R, MAP2K4, CCND1, PMS2, MET, MAP2K1, AXL, NKX2-1, COL1A1, AXIN1, FRS2, FOXP1, SYK, GSK3B, POLE, EWSR1, MYD88, PRKACA, RANBP2, MST1R, FGF12, TNFRSF14, BCL2L11, SOX2, MDM4, TGFBR1, ERBB3, MTOR, CTCF, CRBN, CDC73, FGF23, PIK3CB, PPP2R1A, ATM

Column: 41467_2022_33351_MOESM5_ESM.xlsx-23_mutation_profiles-C33-C34
Caption: Profile_2 of 23 major tumor sites based on the ICD_10 classification system (Supplementary Data **1_Sequencing data_23 mutation profiles**)  Supplementary Data 1
Genes (382): SOX2, LYN, PDGFRA, TSHR, MED12, CARD11, FUBP1, PBRM1, GATA1, RAD51C, SDHC, EGFR, IRF4, ZNF217, PAX5, ESR1, MAP2K1, KDM5A, BTG1, BRIP1, ERBB4, BMPR1A, NPM1, CCND2, BCL2, DAXX, PIK3C2B, PTCH1, PIK3CG, TBX3, BCL2L1, PARP3, MYC, KDR, SMARCA4, EPCAM, ERG, CIC, PALB2, KEL, FGFR2, EMSY, DDR1, GNA11, HSP90AA1, TEK, REL, FH, BCL2L2, MITF, MYB, PIK3R1, PIK3CA, PREX2, TERT, MAP3K1, FLT1, GLI1, STAT3, RECQL, DICER1, PRSS8, PMS2, RAD51, SPEN, YES1, SDHA, AKT3, SF3B1, GNAS, NFKBIA, RET, CSF1, SMAD3, KIT, CHEK1, RAD52, SMARCD1, CAMTA1, RPTOR, CDKN2C, NOTCH3, FGFR4, FLI1, XPO1, ZNF750, KMT2A, MLH1, ASXL1, TCF7L2, ATR, BCOR, COL1A1, IDH1, FANCF, GATA2, TNFRSF14, CDC73, CRBN, ADGRA2, AR, NTRK1, CHEK2, CEBPA, NOTCH1, MYCN, RAD51B, CDK4, PARP1, MYD88, AURKB, FGF12, SOX9, TFE3, DOT1L, FLT4, FANCC, SS18, HRAS, EPHA5, AXL, NRAS, ERRFI1, BARD1, RAD54L, FGFR3, NBN, CDKN2A, APC, MRE11, JAK3, FGFR1, VHL, CREB3L2, ETV4, ARFRP1, EP300, RBM10, PTK6, NF2, KAT6A, FUS, DNMT3A, NKX2-1, BLM, BRAF, GRIN2A, IGF2, FGF3, NTRK3, SDHB, MYCL, RAC1, CDKN1A, INHBA, MDM2, SETD2, BTK, WT1, ABL1, LCK, MSH2, RAD51D, GID4, PRSS1, TMPRSS2, KEAP1, CBL, NCOR1, NUP93, AKT1, PRKN, CCND3, FANCE, PDGFB, VEGFA, LZTR1, FBXW7, STK11, CHD2, SSX1, STAT4, FLT3, GATA4, JUN, SOCS1, SMARCB1, NSD2, FYN, PPP2R1A, ARID1A, SUFU, MET, PDK1, KRAS, ARID1B, EPHA7, MTOR, POLD1, LRP1B, NFE2L2, ZNF703, SOX10, TNFAIP3, POLE, INPP4B, NFIB, FAS, TAF1, LMO1, FGF14, MAP3K13, AURKA, ETV1, IGF1R, FANCD2, PTEN, CDK12, ITK, SMAD4, KDM5C, ATF1, SYK, BCL6, MCL1, AMER1, GATA3, TOP1, ERBB2, NOTCH2, PARP2, CCN6, NTRK2, H3-3A, RNF43, FGF19, PAK3, PRKAR1A, XRCC2, BCL2L11, CXCR4, PDCD1, MUTYH, EPHB1, MAP2K2, AXIN2, CTNNA1, MEN1, RANBP2, CDKN2B, IL7R, BRCA1, PRKDC, PRKACA, AKT2, SMAD2, JAK1, PLCG2, ARID2, SNCAIP, CREBBP, IDH2, CCND1, MSH6, CSF1R, FAT4, TSC1, KMT2D, RUNX1T1, CYLD, PRDM1, FGF10, TGFBR1, HSD3B1, GNAQ, EPHA3, MDM4, ROS1, FGF23, TET1, BRCA2, TGFBR2, MST1R, DDR2, CDH1, FRS2, PIK3CD, ACVR1B, SDHD, RXRA, KDM6A, ERBB3, FOXL2, AXIN1, TYK2, HNF1A, JAK2, CDKN1B, IKBKE, CDK8, ARAF, IRS2, GNA13, RB1, EZH2, CREB3L1, CYP17A1, TENT5C, CUL3, SPOP, ABL2, CRKL, SMO, FGF4, XIAP, PIK3CB, TP53, MPL, IRF2, STAG2, CDK6, RARA, GRM3, NRG1, CTNNB1, RHOA, CHD4, BCR, PDGFRB, MERTK, ETV6, NR4A3, GATA6, NCOA2, FANCL, U2AF1, MAP2K4, PTPN11, BAP1, NOTCH4, BCORL1, PIK3R2, CD79B, ATRX, FLCN, TIPARP, EWSR1, HGF, TSC2, RAF1, CD79A, CBFB, NSD1, ATM, FANCA, RAD50, PDCD1LG2, KMT2C, NF1, IKZF1, CTCF, CCNE1, TET3, GSK3B, FGF6, TET2, ALK, BRD4, QKI, RICTOR, PRKCI, FOXP1, KLHL6, GABRA6, FAT1, ACVR2A, ETV5, SRC, FOXO1, RUNX1, FEV, FANCG
